Paper: PMC7780017
Source: Rummagene, which extracts columns of genes from supplementary tables. Genes are given as human symbols even where the study used another organism, and not in the table's order.

Column: CAS-112-133-s006.xlsx-Up-Gene_name
Caption: the presence of Cpd 21 as the fold change was set as 1.5 (Table **S3**)  Table S3  Click here for additional data file
Genes (193): ACSL1, ADGRG3, AGPAT5, AGPS, AHSP, AKT3, ALDH3A2, ALOX5, APOC3, ARL11, ARL2, ARRB1, ARRB2, ATP5F1D, BAZ1B, BECN1, BRI3BP, BSG, CAMP, CANX, CD36, CDC50A, CEBPE, CERT1, CHD1L, CHP1, CNPY3, COASY, COPG1, COPG2, CRISP3, CS, CTSG, CYB5R3, CYBB, DARS2, DDOST, DDX18, DHX38, DLAT, DLST, DNAJA2, DNAJB1, DNAJB11, DNAJB8, DNAJC3, DPM3, DTYMK, ECHS1, EHD4, EIF4A1, EIF4A3, EIF4E, EIF4G2, EMSY, EPHX1, EPPK1, EPX, ERP44, ETFA, ETHE1, EXOC7, EXOSC1, FERMT3, FGA, FGB, FGG, FN1, FXR1, GID8, GNAI2, GOLPH3L, GPD2, GRID2, GRPEL1, GTF3C4, GUSB, HADHB, HBA1, HBB, HBD, HBG2, HLA-C, HNRNPH2, HSPB1, HSPD1, HSPE1, HSPH1, HYOU1, IDH3A, IFI16, ITGA2B, ITGB3, ITPR2, KIAA0513, LEMD3, LETM1, LIG3, MANF, MAP1B, MAP2K3, MAPRE2, MARK2, MCCC2, ME2, MED12, MGST1, MNDA, MSH6, MTX1, NCKAP1L, NCLN, NDUFA5, NDUFB9, NDUFV2, NFE2, NHP2, NIF3L1, NIPSNAP3A, NOC2L, NOP56, NPM1, NRM, NSDHL, NUCKS1, NUP155, NUP160, NUP210, NUP37, NUP98, PADI4, PCSK1, PCYOX1, PHB1, PIK3CD, PIWIL2, PPA2, PRDX3, PRPF38A, PUM1, PURB, RABEP2, RAE1, RASGRP2, RASSF2, RBM39, RHEB, RNF20, RPL10, RPL18, RPL28, RPL35A, RPLP1, RPN2, RPS13, RTF2, S100A12, S100A8, SEC61A1, SEC62, SEC63, SF3A3, SH3GLB2, SHMT2, SLC4A1, SMG8, SMPD4, SMYD3, SPTA1, SPTB, SQSTM1, SRSF9, STIM1, STOM, SULT1A1, SUN2, SVIL, TARDBP, TF, TMED2, TMEM43, TMPO, TMX1, TMX2, TOP2B, TRIM56, TUBA1A, TXNIP, UGGT1, UHRF1, VWF, WDR18, YWHAH

Column: CAS-112-133-s006.xlsx-Down-Gene_name
Caption: the presence of Cpd 21 as the fold change was set as 1.5 (Table **S3**)  Table S3  Click here for additional data file
Genes (223): ACADVL, ACIN1, ADA, ADA2, AGTPBP1, AHCY, AHNAK, AIP, AK2, ALDH2, ALDOA, ANP32A, ANPEP, APEH, APIP, ARFGAP2, ARHGDIB, ARPC4, ARSB, ASH1L, ATRN, ATXN2L, B2M, BAG6, BCLAF1, BLMH, BPI, CALM1, CAPG, CAT, CD163, CHCHD2, CHI3L1, CNBP, COA4, COX17, COX7A2, CPSF7, CRIP1, CSRP1, CSTB, CSTF2, CTSB, CTSD, CTSS, CUX1, CYB5B, DBI, DCTPP1, DDAH2, DDB1, DDX6, DEFA1, DEFA3, DENND1A, DFFA, DIAPH2, DNAJC9, DUT, EEF1B2, EEF1G, EHBP1L1, EIF2S2, EIF4B, ENO1, EPS15L1, EWSR1, FASN, FBP1, FBP2, FCER1G, FDPS, FHIP2A, FKBP1A, FKBP3, FUS, FYB1, G3BP2, GGCT, GK3, GLO1, GLRX, GOLGB1, GPX1, GSR, GSS, GSTP1, HCLS1, HDGFL2, HES1, HINT1, HLA-A, HLA-DPA1, HLA-DRA, HLA-DRB1, HMGN2, HNRNPA0, HNRNPA1, HNRNPA3, HNRNPDL, HOMER3, HPRT1, HSPA8, IL2RG, INPP5D, JPT1, KCNAB2, KHSRP, KTN1, LAP3, LASP1, LDHB, LEMD2, LIPA, LMNA, MANBA, MARCKS, MICALL1, MKI67, MRPS35, MSL1, MTDH, MYO5A, NAGK, NAIP, NBR1, NMT1, NPEPPS, NRBP1, NUCLEOLIN, NUDC, NUDCD2, NUDT21, NUDT5, NUP214, PAFAH1B2, PAICS, PARP1, PCNP, PCYT2, PDCD5, PDPK1, PEBP1, PEPD, PGAM1, PGLS, PKN1, PLCG2, PLRG1, PNN, PPIA, PPIL1, PPP1R14B, PPP6R1, PPT1, PRAM1, PRRC2A, PSIP1, PSMA3, PSME2, PTMA, PYGB, QKI, RAB18, RAB1A, RAB1B, RAB5C, RAB7A, RALB, RAP1A, RBM3, RHOA, RPA2, RPL13, RPL36AL, RPS10, RPS14, RPS19, RRBP1, RRM2, S100A9, SAFB, SEPTIN9, SERBP1, SERPINB2, SET, SF1, SF3A2, SF3B4, SFSWAP, SHOC2, SMARCA2, SMARCE1, SMIM24, SOD1, SPN, SQOR, SRGN, SRSF2, STAMBP, STMN1, STMN2, STX11, TCEA1, TERF2IP, THRAP3, TMSB4X, TOLLIP, TPI1, TPP2, TRA2B, TRAFD1, TRIR, TXLNA, U2AF2, UBAP2L, UBR5, VAMP8, VASP, ZC3H4, ZNF185, ZNF830, ZRANB2
